Paper: PMC7131892 (part 107 of 222)
Gene lists read by software from the paper's tables and supplementary files (Rummagene). Names were converted to human gene symbols, whatever the organism studied; row order is not kept.

Column: NIHMS1554664-supplement-Sup_DataSet_4.xlsx-GO_SCZ_FB-Unnamed_238
Genes (15): ACVR1C, CARD16, CCDC125, CHD2, CHD7, DDOST, INTS1, KIT, MTHFD2L, PCNA, POLR3D, RELA, TIAM1, TMEM259, UBA52

Column: NIHMS1554664-supplement-Sup_DataSet_4.xlsx-GO_SCZ_FB-Unnamed_239
Genes (15): ALG11, BMAL1, G0S2, HEXIM2, NDST3, NOG, PINK1, PSENEN, PSMB11, RAB11FIP1, RBM4B, RNF213, RSL1D1, TAF3, TBK1

Column: NIHMS1554664-supplement-Sup_DataSet_4.xlsx-GO_SCZ_FB-Unnamed_240
Genes (15): ATP2A2, CD2BP2, CFI, CRTC2, DUSP26, ELOVL7, EXOSC10, GALNT4, HSF1, NRG1, PREX1, QSOX2, RBM4, TACSTD2, USP17L2

Column: NIHMS1554664-supplement-Sup_DataSet_4.xlsx-GO_SCZ_FB-Unnamed_241
Genes (14): ATR, CGB8, DGKI, DNAH12, EGFLAM, GSC, NELL1, NRBP2, PCBP1, PLCG1, ROBO2, RPS21, TONSL, USP17L10

Column: NIHMS1554664-supplement-Sup_DataSet_4.xlsx-GO_SCZ_FB-Unnamed_242
Genes (15): ACSL6, BHLHE40, CABP4, DHX36, FMNL2, LRRC14, MRM3, NDEL1, POC1B-GALNT4, PRKG1, PRKN, PTGIS, RNF34, USP17L17, USP17L2

Column: NIHMS1554664-supplement-Sup_DataSet_4.xlsx-GO_SCZ_FB-Unnamed_243
Genes (13): CDKN1A, CFHR1, DCTN5, ERCC4, FOXH1, MEIS2, NR2F2, NTF3, PDP1, PLRG1, PPP1R9A, RPS7, RUVBL1

Column: NIHMS1554664-supplement-Sup_DataSet_4.xlsx-GO_SCZ_FB-Unnamed_244
Genes (13): ASPRV1, FXN, GABRA5, GRIN1, ISG20, KCTD1, MYO1D, NEMP1, NRG3, RGL4, SOX4, TAF6L, ZNF217

Column: NIHMS1554664-supplement-Sup_DataSet_4.xlsx-GO_SCZ_FB-Unnamed_245
Genes (13): ABR, ATPAF2, DDX10, DEAF1, EEF1E1, ISCA2, MAPT, NAIP, NF2, RERG, RPS6KA4, STAT6, TP53RK

Column: NIHMS1554664-supplement-Sup_DataSet_4.xlsx-GO_SCZ_FB-Unnamed_246
Genes (13): BCR, CARD18, DNHD1, EFNB2, HACD1, HNF1A, IL16, KALRN, LRP5, POP7, PPARA, RIC8A, SMAD3

Column: NIHMS1554664-supplement-Sup_DataSet_4.xlsx-GO_SCZ_FB-Unnamed_247
Genes (12): ABCA13, AURKB, BMP4, CLP1, FIBP, KRT16, MT1X, NDST2, OASL, PLPP3, RALGDS, TEPSIN

Column: NIHMS1554664-supplement-Sup_DataSet_4.xlsx-GO_SCZ_FB-Unnamed_248
Genes (12): CIAO2B, DCC, DMTF1, FIGN, GFI1, HOXB2, MAGI2, PER1, PKN3, RBCK1, RRM1, TRMT112

Column: NIHMS1554664-supplement-Sup_DataSet_4.xlsx-GO_SCZ_FB-Unnamed_249
Genes (12): ACSM1, APOD, BMP2, CHP1, DDX28, GPX4, MDFIC, NLRP3, RBM4, SPTBN4, TH, TRMT10C

Column: NIHMS1554664-supplement-Sup_DataSet_4.xlsx-GO_SCZ_FB-Unnamed_250
Genes (12): ACSF2, ARID2, DDR2, DNAH2, GFRAL, LMO2, PLAGL2, PRPF8, RRH, SHC1, SMAD2, TMC8

Column: NIHMS1554664-supplement-Sup_DataSet_4.xlsx-GO_SCZ_FB-Unnamed_251
Genes (12): ATP6V0A2, CCDC66, DHX9, FGFR4, GHDC, HMGB1, LPO, MCF2L, NEUROD1, RILPL1, RSRC1, SART1

Column: NIHMS1554664-supplement-Sup_DataSet_4.xlsx-GO_SCZ_FB-Unnamed_252
Genes (12): CLN3, DNAH14, DVL3, FGD3, GPX4, MAJIN, MED4, NPM1, S100A9, SART1, SPOCK3, TSLIG1

Column: NIHMS1554664-supplement-Sup_DataSet_4.xlsx-GO_SCZ_FB-Unnamed_253
Genes (12): DDX19A, FMNL3, FZD9, GATA4, GGT6, H2AC25, KIF18B, PUS1, RMI2, S100A12, SRGAP3, TRAF2

Column: NIHMS1554664-supplement-Sup_DataSet_4.xlsx-GO_SCZ_FB-Unnamed_254
Genes (12): CDK9, CLK2, EVL, JAK1, LRRK2, MTA1, PDHB, PIN1, RNF25, RPS27, SNUPN, TOR3A

Column: NIHMS1554664-supplement-Sup_DataSet_4.xlsx-GO_SCZ_FB-Unnamed_255
Genes (12): AHCYL1, BDNF, CDC42EP3, ENPP2, HIP1, IMP3, KATNA1, NF1, RGPD8, RUVBL2, STK36, XRCC2

Column: NIHMS1554664-supplement-Sup_DataSet_4.xlsx-GO_SCZ_FB-Unnamed_256
Genes (12): ADA, GRIN2A, GSTM4, KIF24, MYC, NSUN3, PRKCI, RUFY1, SLC30A10, SPTA1, STYXL1, TOR1AIP2

Column: NIHMS1554664-supplement-Sup_DataSet_4.xlsx-GO_SCZ_FB-Unnamed_257
Genes (12): ADRA1B, AIM2, ARHGEF3, BASP1, DRD1, DYNC2H1, MAT2A, NF1, POLR1E, RPP25, SRGAP1, YWHAH

Column: NIHMS1554664-supplement-Sup_DataSet_4.xlsx-GO_SCZ_FB-Unnamed_258
Genes (12): ADORA2A, ATP13A5, CHST14, ELANE, EXOSC4, IRF4, MAP3K5, MON1A, NKX6-1, NSMCE3, SMAD1, TCIM

Column: NIHMS1554664-supplement-Sup_DataSet_4.xlsx-GO_SCZ_FB-Unnamed_259
Genes (12): ATF4, ATG7, CLK3, DNAH17, FBXO8, GCM1, NFU1, PDE6G, RRS1, SLC30A1, TCAF1, ZC3H12A

Column: NIHMS1554664-supplement-Sup_DataSet_4.xlsx-GO_SCZ_FB-Unnamed_260
Genes (12): ARRB1, ATP2A1, FASN, GEMIN4, GRK1, HEYL, IRF5, NRIP1, NTRK1, RANBP3L, TMEM43, TRIM13

Column: NIHMS1554664-supplement-Sup_DataSet_4.xlsx-GO_SCZ_FB-Unnamed_261
Genes (12): ADGRG1, ALDH1A2, BTD, HAND2, INSR, LONP1, MTOR, PLAG1, PPP1CC, PRKRA, RHOBTB3, YAP1

Column: NIHMS1554664-supplement-Sup_DataSet_4.xlsx-GO_SCZ_FB-Unnamed_262
Genes (12): ARL6IP4, CSF2, CSGALNACT2, NOP10, PLRG1, RACK1, RGS9BP, RIPK3, SYNJ2BP, TACC2, TLR3, XRCC6

Column: NIHMS1554664-supplement-Sup_DataSet_4.xlsx-GO_SCZ_FB-Unnamed_263
Genes (12): AKT1S1, BCL2, DAZAP2, FOXA1, HYAL3, KLRK1, MYO18A, NAB1, SHH, SYTL3, TPST1, TSEN54

Column: NIHMS1554664-supplement-Sup_DataSet_4.xlsx-GO_SCZ_FB-Unnamed_264
Genes (12): ABCB8, CCK, CERS6, EGLN3, FZD6, GLB1, HNRNPD, ITSN1, MICALL2, MIF, RPL35A, SF3A3

Column: NIHMS1554664-supplement-Sup_DataSet_4.xlsx-GO_SCZ_FB-Unnamed_265
Genes (12): ABCA1, ALG14, ARPIN, B3GNT2, BBS7, BLM, EYS, GADD45G, GTF2H2C, ITGA1, SYK, UTP11

Column: NIHMS1554664-supplement-Sup_DataSet_4.xlsx-GO_SCZ_FB-Unnamed_266
Genes (12): DCUN1D3, ELOVL6, EP400, EPPIN-WFDC6, FIS1, MRGPRF, MYH6, PRDM5, STOML2, TAF3, TYW2, UBE2M

Column: NIHMS1554664-supplement-Sup_DataSet_4.xlsx-GO_SCZ_FB-Unnamed_267
Genes (11): DNAH10, GSTA4, HPS6, LEF1, MAP3K10, NDUFB1, NOC2L, NTF4, PRDX3, TBL3, TNKS

Column: NIHMS1554664-supplement-Sup_DataSet_4.xlsx-GO_SCZ_FB-Unnamed_268
Genes (11): ARHGEF16, BTRC, CHST11, FRS2, GABARAPL1, GPX1, MAML2, MME, MYO1C, NOC4L, SCAI

Column: NIHMS1554664-supplement-Sup_DataSet_4.xlsx-GO_SCZ_FB-Unnamed_269
Genes (11): AGFG1, ASCL1, ATP5IF1, CNTF, DENND2B, DSEL, HRH1, INTS5, KIF13B, PRKCB, THAP7

Column: NIHMS1554664-supplement-Sup_DataSet_4.xlsx-GO_SCZ_FB-Unnamed_270
Genes (11): DDX42, DDX51, DPY19L1, EIF4ENIF1, HIP1R, NAIP, NF1, PRKCB, SUCLG2, TDG, TERF2IP

Column: NIHMS1554664-supplement-Sup_DataSet_4.xlsx-GO_SCZ_FB-Unnamed_271
Genes (10): AGXT, AP1G1, BCDIN3D, CHMP4A, ELANE, GREM1, LATS1, LEMD3, PRKN, RB1

Column: NIHMS1554664-supplement-Sup_DataSet_4.xlsx-GO_SCZ_FB-Unnamed_272
Genes (11): ACOT12, DDX47, EGLN2, GOLT1A, IDO1, LIN28B, SERPINB13, SGSM1, SMAD3, TCF12, TMEM179B

Column: NIHMS1554664-supplement-Sup_DataSet_4.xlsx-GO_SCZ_FB-Unnamed_273
Genes (11): AKIRIN1, CNGA1, FBLL1, GRIN2B, GTF2A2, KIF4B, MORF4L1, NOD2, PDP2, TBC1D2B, TRAF7

Column: NIHMS1554664-supplement-Sup_DataSet_4.xlsx-GO_SCZ_FB-Unnamed_274
Genes (10): ACSM6, ATP6V1E2, CALM1, NCOA2, RHEBL1, RPL14, SLC29A2, TBC1D16, TOP2A, TRIM69

Column: NIHMS1554664-supplement-Sup_DataSet_4.xlsx-GO_SCZ_FB-Unnamed_275
Genes (10): ABCA4, ADAT2, BANF1, BBS4, MYO5B, NDNF, NFKBID, PPARG, PPP1CC, RTEL1

Column: NIHMS1554664-supplement-Sup_DataSet_4.xlsx-GO_SCZ_FB-Unnamed_276
Genes (8): CRTC3, CSPG4, CTDNEP1, MAPT, MTOR, MYBBP1A, RRP7A, TRAPPC9

Column: NIHMS1554664-supplement-Sup_DataSet_4.xlsx-GO_SCZ_FB-Unnamed_277
Genes (10): ARHGEF11, CARD16, CTNNB1, H2AX, MYH4, RILP, SULT1B1, SYNE3, TGFB1I1, YRDC

Column: NIHMS1554664-supplement-Sup_DataSet_4.xlsx-GO_SCZ_FB-Unnamed_278
Genes (9): BOK, C1D, CRIP1, CTNNBL1, CX3CR1, MOBP, MYOCD, NUGGC, PC

Column: NIHMS1554664-supplement-Sup_DataSet_4.xlsx-GO_SCZ_FB-Unnamed_279
Genes (9): ARF4, BCAS3, KAZN, LGALS9, PPP1CB, RPF2, SERINC3, STAT5B, ZNF354C

Column: NIHMS1554664-supplement-Sup_DataSet_4.xlsx-GO_SCZ_FB-Unnamed_280
Genes (9): CASP9, DPY19L2, GFRA2, GSTA3, NOL8, NPS, PRPF40A, TAF4B, WNT10B

Column: NIHMS1554664-supplement-Sup_DataSet_4.xlsx-GO_SCZ_FB-Unnamed_281
Genes (9): B4GAT1, BTG1, CERS1, ERN1, GATA6, GDNF, MAK16, MAML3, PYDC1

Column: NIHMS1554664-supplement-Sup_DataSet_4.xlsx-GO_SCZ_FB-Unnamed_282
Genes (9): CALR, CHST2, EIF2S1, ERCC6, GTF2E2, PELP1, RPL10A, UBB, XPO6

Column: NIHMS1554664-supplement-Sup_DataSet_4.xlsx-GO_SCZ_FB-Unnamed_283
Genes (9): FOS, GPX1, NRXN1, PCCA, RPTOR, TBC1D10B, TOPORS, TSEN15, VAV3

Column: NIHMS1554664-supplement-Sup_DataSet_4.xlsx-GO_SCZ_FB-Unnamed_284
Genes (9): AQP1, DDX42, GAL3ST3, PLA2G1B, PRDM16, PTK2, RCC1, SORT1, TYW1

Column: NIHMS1554664-supplement-Sup_DataSet_4.xlsx-GO_SCZ_FB-Unnamed_285
Genes (8): AEN, BCL10, CHST1, CTR9, CYTL1, METTL6, NGF, RGPD8

Column: NIHMS1554664-supplement-Sup_DataSet_4.xlsx-GO_SCZ_FB-Unnamed_286
Genes (8): LMO4, MSRA, NRG4, PKHD1, QTRT1, SYNE4, YWHAQ, ZNF830

Column: NIHMS1554664-supplement-Sup_DataSet_4.xlsx-GO_SCZ_FB-Unnamed_287
Genes (8): ALK, B3GNT4, CNOT7, CREG1, DDX47, MYCN, TNRC18, TRAPPC1

Column: NIHMS1554664-supplement-Sup_DataSet_4.xlsx-GO_SCZ_FB-Unnamed_288
Genes (8): DENND5B, EXOSC6, FBH1, GRK5, HDGF, IST1, MTHFR, TRIM8

Column: NIHMS1554664-supplement-Sup_DataSet_4.xlsx-GO_SCZ_FB-Unnamed_289
Genes (8): ACOT4, AKAP13, APC, ARNT, KPNA2, NEUROD2, NSUN6, SFMBT2

Column: NIHMS1554664-supplement-Sup_DataSet_4.xlsx-GO_SCZ_FB-Unnamed_290
Genes (8): ANXA1, EIF6, NPIPA1, OPLAH, PLEKHG5, PTEN, SMC5, TP53BP2

Column: NIHMS1554664-supplement-Sup_DataSet_4.xlsx-GO_SCZ_FB-Unnamed_291
Genes (8): HRK, PARP1, PIPOX, PRNP, RASGRP4, SARNP, THAP7, TRMT9B

Column: NIHMS1554664-supplement-Sup_DataSet_4.xlsx-GO_SCZ_FB-Unnamed_292
Genes (8): B3GNT3, CD36, HES6, KNDC1, MALT1, RNPS1, UTP14C, XPOT

Column: NIHMS1554664-supplement-Sup_DataSet_4.xlsx-GO_SCZ_FB-Unnamed_293
Genes (7): CAND2, CHST13, DENND1B, GNB2, MYD88, NOC4L, SRPK2

Column: NIHMS1554664-supplement-Sup_DataSet_4.xlsx-GO_SCZ_FB-Unnamed_294
Genes (6): EPHA7, IBA57, INTS5, RASGRP1, RELA, UBA3

Column: NIHMS1554664-supplement-Sup_DataSet_4.xlsx-GO_SCZ_FB-Unnamed_295
Genes (8): ADO, CCNL2, CDK4, COMMD1, DCAF1, FAF1, GTF2H5, MAP3K11

Column: NIHMS1554664-supplement-Sup_DataSet_4.xlsx-GO_SCZ_FB-Unnamed_296
Genes (7): AGT, CHST15, DGKQ, NPAP1, RBM14, SPTBN2, TRIB1

Column: NIHMS1554664-supplement-Sup_DataSet_4.xlsx-GO_SCZ_FB-Unnamed_297
Genes (7): ADI1, AP5Z1, BICD2, BTC, ITM2C, JUP, PIK3R1

Column: NIHMS1554664-supplement-Sup_DataSet_4.xlsx-GO_SCZ_FB-Unnamed_298
Genes (7): ARHGEF4, BDP1, DENND6A, DPP3, GSTA5, KCNJ11, TLR6

Column: NIHMS1554664-supplement-Sup_DataSet_4.xlsx-GO_SCZ_FB-Unnamed_299
Genes (6): ABRA, IL6, KCTD13, P2RX2, PURB, SLC25A10

Column: NIHMS1554664-supplement-Sup_DataSet_4.xlsx-GO_SCZ_FB-Unnamed_300
Genes (7): ARHGAP1, CHST6, CIDEB, CMKLR1, NCAPG2, SNURF, ZNF383

Column: NIHMS1554664-supplement-Sup_DataSet_4.xlsx-GO_SCZ_FB-Unnamed_301
Genes (6): ACSM5, BRMS1, CDKN2A, NMT1, TBC1D10C, TMEM120B

Column: NIHMS1554664-supplement-Sup_DataSet_4.xlsx-GO_SCZ_FB-Unnamed_302
Genes (6): ACSM2A, FZD4, RIMS2, SKIL, TMEM201, ZEB1

Column: NIHMS1554664-supplement-Sup_DataSet_4.xlsx-GO_SCZ_FB-Unnamed_303
Genes (6): ACOT1, ANKRD1, GRIN1, IL10, JPT1, MISO1

Column: NIHMS1554664-supplement-Sup_DataSet_4.xlsx-GO_SCZ_FB-Unnamed_304
Genes (6): BIN1, DGAT1, GRB2, NEMP2, PPRC1, TRAF6

Column: NIHMS1554664-supplement-Sup_DataSet_4.xlsx-GO_SCZ_FB-Unnamed_305
Genes (6): DAB2IP, DDIT3, ERBB4, PDCD11, POM121, SP1

Column: NIHMS1554664-supplement-Sup_DataSet_4.xlsx-GO_SCZ_FB-Unnamed_306
Genes (6): FOSL1, PIK3R4, PRELP, RCC1, RPS3, TLR4

Column: NIHMS1554664-supplement-Sup_DataSet_4.xlsx-GO_SCZ_FB-Unnamed_307
Genes (6): ANP32B, FGD6, IPO4, MTA2, SPHK1, SPOCK3

Column: NIHMS1554664-supplement-Sup_DataSet_4.xlsx-GO_SCZ_FB-Unnamed_308
Genes (6): COMMD7, KPNA5, MYC, NHLH2, PAK2, SULT1C3

Column: NIHMS1554664-supplement-Sup_DataSet_4.xlsx-GO_SCZ_FB-Unnamed_309
Genes (6): ANXA4, PIDD1, RPH3AL, RPS6, TBX6, THEM5

Column: NIHMS1554664-supplement-Sup_DataSet_4.xlsx-GO_SCZ_FB-Unnamed_310
Genes (6): ANXA2, HMGA2, IGF2R, JUN, SULT1A1, TFAP2A

Column: NIHMS1554664-supplement-Sup_DataSet_4.xlsx-GO_SCZ_FB-Unnamed_311
Genes (6): ARHGEF37, FOXO1, MYO1C, RIPK1, TPK1, UBE2N

Column: NIHMS1554664-supplement-Sup_DataSet_4.xlsx-GO_SCZ_FB-Unnamed_312
Genes (6): GAL3ST4, GDPGP1, MTCH1, NEUROG2, NR4A2, S100A6

Column: NIHMS1554664-supplement-Sup_DataSet_4.xlsx-GO_SCZ_FB-Unnamed_313
Genes (6): ACSL5, ARRB1, CTNNBIP1, GRIN2A, SH3BGRL2, TRIP12

Column: NIHMS1554664-supplement-Sup_DataSet_4.xlsx-GO_SCZ_FB-Unnamed_314
Genes (6): CEBPG, IPO9, PARP10, PPP2R1B, SULT1A2, XPOT

Column: NIHMS1554664-supplement-Sup_DataSet_4.xlsx-GO_SCZ_FB-Unnamed_315
Genes (6): C14orf39, CASP1, FMNL1, GRK5, GSTK1, TRIM11

Column: NIHMS1554664-supplement-Sup_DataSet_4.xlsx-GO_SCZ_FB-Unnamed_316
Genes (6): AP3M1, ENPP1, FOXS1, GABPA, NOS1AP, THBS1

Column: NIHMS1554664-supplement-Sup_DataSet_4.xlsx-GO_SCZ_FB-Unnamed_317
Genes (6): BCL2L10, CIB1, FAR1, FZD2, MMS19, RANBP17

Column: NIHMS1554664-supplement-Sup_DataSet_4.xlsx-GO_SCZ_FB-Unnamed_318
Genes (6): ANKFY1, CYP1B1, DCTN1, ELOVL2, HCLS1, PPARGC1B

Column: NIHMS1554664-supplement-Sup_DataSet_4.xlsx-GO_SCZ_FB-Unnamed_319
Genes (6): BARD1, CNEP1R1, GRIP1, IRS2, NPM1, SULT1C4

Column: NIHMS1554664-supplement-Sup_DataSet_4.xlsx-GO_SCZ_FB-Unnamed_320
Genes (6): BICD2, BMPR1B, CHSY3, MIDEAS, NUP62, RNF41

Column: NIHMS1554664-supplement-Sup_DataSet_4.xlsx-GO_SCZ_FB-Unnamed_321
Genes (6): BCR, FGD4, LTC4S, MED19, NEUROG1, SULT1C2

Column: NIHMS1554664-supplement-Sup_DataSet_4.xlsx-GO_SCZ_FB-Unnamed_322
Genes (6): ADGRG3, DUSP6, KAT6B, PAPSS2, PLEKHG7, TREX1

Column: NIHMS1554664-supplement-Sup_DataSet_4.xlsx-GO_SCZ_FB-Unnamed_323
Genes (6): ACOT6, ASCL1, CAMK1D, DNASE1, LAMTOR4, SKI

Column: NIHMS1554664-supplement-Sup_DataSet_4.xlsx-GO_SCZ_FB-Unnamed_324
Genes (6): AQP1, BCL2A1, GAS6, HACD2, LRRK2, USF1

Column: NIHMS1554664-supplement-Sup_DataSet_4.xlsx-GO_SCZ_FB-Unnamed_325
Genes (6): GSTM2, PAXBP1, PML, TBC1D28, TERB1, TRIM52

Column: NIHMS1554664-supplement-Sup_DataSet_4.xlsx-GO_SCZ_FB-Unnamed_326
Genes (5): HEXA, NTRK3, PLEKHG4, SNF8, TRAIP

Column: NIHMS1554664-supplement-Sup_DataSet_4.xlsx-GO_SCZ_FB-Unnamed_327
Genes (5): CTBP1, KATNB1, PRKD1, SRGAP3, SULT1A4

Column: NIHMS1554664-supplement-Sup_DataSet_4.xlsx-GO_SCZ_FB-Unnamed_328
Genes (5): ACSM4, CRTC2, PTRH2, STING1, TRAPPC4

Column: NIHMS1554664-supplement-Sup_DataSet_4.xlsx-GO_SCZ_FB-Unnamed_329
Genes (5): ARRB2, CIB1, FOXH1, RGPD4, TSTD1

Column: NIHMS1554664-supplement-Sup_DataSet_4.xlsx-GO_SCZ_FB-Unnamed_330
Genes (5): ARHGEF12, FAF1, GPX1, TAL1, TP53

Column: NIHMS1554664-supplement-Sup_DataSet_4.xlsx-GO_SCZ_FB-Unnamed_331
Genes (5): GSTA1, NFIA, PMAIP1, SIGIRR, TBC1D9B

Column: NIHMS1554664-supplement-Sup_DataSet_4.xlsx-GO_SCZ_FB-Unnamed_332
Genes (5): BBS5, MYO5A, NFS1, ROR1, VAV1

Column: NIHMS1554664-supplement-Sup_DataSet_4.xlsx-GO_SCZ_FB-Unnamed_333
Genes (5): ERCC3, GSTA2, PTCH1, SOD1, SPTAN1

Column: NIHMS1554664-supplement-Sup_DataSet_4.xlsx-GO_SCZ_FB-Unnamed_334
Genes (5): AKT1, HS3ST5, MYO1C, RNF25, TNFRSF4

Column: NIHMS1554664-supplement-Sup_DataSet_4.xlsx-GO_SCZ_FB-Unnamed_335
Genes (5): CHP1, EEF1G, IL19, MARCHF5, STK36

Column: NIHMS1554664-supplement-Sup_DataSet_4.xlsx-GO_SCZ_FB-Unnamed_336
Genes (5): CAPN10, HDAC11, HTD2, ITSN2, USP7

Column: NIHMS1554664-supplement-Sup_DataSet_4.xlsx-GO_SCZ_FB-Unnamed_337
Genes (5): COMMD6, IPO9, NLRP12, THTPA, YEATS2

Column: NIHMS1554664-supplement-Sup_DataSet_4.xlsx-GO_SCZ_AB-intersection
Genes (204): ABCB4, ABCC8, ACP3, ACTB, ADAM22, AGA, AGBL5, AGK, AK2, AKAP8L, AKR7A2, ALS2, AP2B1, ARF5, ARHGAP31, ARID1B, ATP1A2, ATP6V0A1, BAD, BTBD7, CACNA1G, CACNA1S, CACNG3, CALCOCO1, CALCR, CAMK2B, CAPN1, CAPN3, CASP10, CCT4, CDC23, CDC42, CELSR3, CFLAR, CFTR, CHCHD3, CHPF2, CLCN6, CNTN1, COASY, COPZ2, CREBBP, CROT, CRYM, CS, CTDP1, CTNNA1, CTNNA2, CUL3, DAPK2, DCN, DDHD2, DEPDC1, DKK3, DLG1, DMGDH, DNAH5, DNAH9, DNAJC10, DRD4, DVL2, EDC4, EIF2AK2, EIF4B, ELAC2, ELAVL1, ENPP4, EP300, EPN1, ERCC8, FARP2, FBXL3, FCGR2B, FGFR1, FGR, FKBP4, FUCA2, FYN, GAL, GCLC, GOPC, GUCY1B1, HIPK2, HPN, HSP90AA1, HSPA5, IL7, ING3, INSRR, IRAK3, ITGA3, ITGAL, ITIH4, JMJD6, KDM1A, KDM4A, KDM7A, KHK, KITLG, KMT2E, KRIT1, LAP3, LMO3, LRP1, LRP6, LUC7L, MAD1L1, MAP3K9, MAPK1, MARK4, MATR3, MCOLN3, ME1, MKS1, MNAT1, MPO, MPP4, MRPS10, MSR1, MTMR7, MVP, MYOM2, NCAPH2, NCBP3, NCK2, NDUFAB1, NFKB1, NGFR, NOS1, NPC1L1, NRP1, NSUN2, NUDCD3, OGDH, OPRD1, PACSIN2, PAFAH1B1, PAX6, PCBP4, PDK4, PIGQ, PIK3C2A, PIK3CB, PKD1, PLEKHO1, PLXND1, POLA2, PPP2R5B, PRKAR2B, PRKCH, PSD, PSMB1, PTBP1, PTPRC, PTPRH, RAB27A, RAB27B, RALA, RBM5, RC3H2, RECQL, RNF10, RORA, RTN4R, SCYL3, SIRT2, SLC12A2, SLC6A7, SLC7A9, SMG6, SNCAIP, SNU13, SNX1, SNX11, SP100, SPAG9, SPCS1, SREBF1, SRPK2, SRRT, ST3GAL1, STAB1, STAG3, SUFU, SUN2, SYT7, TAC1, TEKT2, TFAP2B, TFPI, TIMP2, TIMP3, TMEM161A, TNNC2, TP53BP1, UBR2, UPF1, UPP2, USH1C, VAMP3, WNT16, WWTR1, XYLB, YBX3

Column: NIHMS1554664-supplement-Sup_DataSet_4.xlsx-GO_SCZ_AB-Unnamed_10
Genes (246): AASS, ABCB4, ABCC8, ACACB, ACD, ACP3, ACSM3, ACTB, ACTR5, AGO1, AKR1B1, ALDH3B1, ALDOA, ALMS1, ALS2, ANKIB1, AP3D1, APPBP2, ARHGAP44, ARID4A, ATP6V0A1, B4GALT7, BAD, BHMT, BRCA1, BRD1, CACNA1G, CACNA2D2, CACNG3, CACNG4, CAMK2B, CAPG, CD74, CDC42, CDH1, CDON, CELSR3, CENPT, CFLAR, CFTR, CHRNA3, CISH, COL11A1, COPZ2, COX10, COX15, CREBBP, CRY1, CTNNA1, CTNNA2, CTNS, CUL3, CX3CL1, CYLD, CYP26B1, DAZL, DDX11, DENR, DLG1, DLL3, DLX2, DLX6, DNAH5, DNAH9, DNAJA1, DNM2, DTNBP1, DUSP10, DVL2, DYNLL1, EIF4B, EIF4G3, ENG, EP300, EPB41L2, EPHA4, EPHA5, EXOSC7, EXTL3, FAM120B, FGFR1, FGR, FLT3LG, FOXP1, FSTL3, FUCA2, FUT8, FYN, GAB2, GABRA4, GALK1, GCDH, GUCY2C, HIPK2, HOMER3, HSP90AB1, HSPA5, IFI35, IK, ING3, INPP4A, ITCH, ITGA3, ITIH1, KDM1A, KDM2B, KDM4A, KDM7A, KIF17, KLC1, KMT2E, KRIT1, LARP1, LNX1, LRP2, LRP4, LRP6, LSG1, MAN2B2, MAP3K9, MAPK1, MAPK3, MAPK8IP2, MAPK9, MARK3, MARK4, MCUB, MED1, MED24, MEF2C, MMP2, MMP9, MRPS35, MSMO1, MSR1, MTG2, MVP, MYBPC2, MYOM1, NEDD4, NGEF, NINJ1, NLE1, NME1-NME2, NOS1, NOS2, NPC1L1, NR1H4, NRXN2, NSUN2, NT5C2, NTN1, PAFAH1B1, PARK7, PAX6, PDE4A, PDK2, PDK4, PHF7, PIAS1, PIGU, PIGV, PIK3CB, PKD1, PLEKHG6, PLXND1, POLR2J, POMT2, PPP2R3A, PRKAR2B, PRKCH, PRKCZ, PROM1, PSEN1, PSMA4, PSMC5, PTBP1, PTPN3, PTPRC, PUM2, RAB10, RANBP3, RANGAP1, RBX1, REV3L, RFXANK, RHOA, RNF10, RORA, RRAGD, SARM1, SCIN, SEL1L, SELE, SEZ6, SLC12A2, SLC4A1, SLC7A9, SLC9A1, SMARCD1, SMG6, SNAI2, SNU13, SNX11, SPAG4, SPOCK2, SREBF1, SRF, STK4, STRAP, STX7, SYT1, TAB1, TBC1D5, TBX21, TCF3, TCP1, TEAD3, TFAP2B, TFAP4, THOC3, TKT, TMED2, TNK2, TP53BP1, TP53INP2, TRNT1, TRPV4, TSG101, TTLL1, TYMP, UBE3C, UNC13D, UPF1, USP46, VAMP3, VIM, VPS35, VRK2, VTA1, WHRN, WNK1, WNT16, ZMYND11, ZNF207, ZW10

Column: NIHMS1554664-supplement-Sup_DataSet_4.xlsx-GO_SCZ_AB-Unnamed_11
Genes (269): ABCB4, ACHE, ACSM3, ACTB, ADAM15, ADAR, ADCY2, AGO1, AIFM2, ALDH5A1, ALDH7A1, ALKBH1, ALS2, ARCN1, ARHGAP40, ARSA, ASH1L, ASPA, ASPM, ATG16L1, ATP1A2, ATP6V0E1, B3GAT1, B4GALT1, BAIAP3, BAX, BAZ1B, BCL2L12, BPNT2, BRCA1, BRD8, CACNA1C, CACNA1G, CACNA1I, CACNB1, CACNG3, CALCOCO1, CAPN1, CAPN3, CCNB1IP1, CCT7, CD74, CDC34, CDC42, CDK11A, CENPT, CLIP3, CNGB1, COMT, COQ9, CORO1A, COX15, CP, CREBBP, CRK, CROT, CRY2, CTDP1, CTNNA1, CTNNA2, CTSA, CUBN, CUL3, CUL7, CX3CL1, CYTH3, DAPK2, DDX11, DERL2, DHX33, DLG4, DRD4, DVL2, DYNC1I2, DYNLL1, EIF2AK2, EIF5, ELMO2, ELOVL5, EP300, EPHA3, ERLEC1, ERP44, EXTL3, FGF10, FGFR1, FGFR2, FHOD1, FMO3, FOSL2, FUT8, FUZ, FYN, GAB2, GABBR2, GABRG2, GEMIN5, GLG1, GLRB, GLS, GLYCTK, GPI, GSTO2, GUCY2C, H2AZ2, HECW1, HERC1, HIPK2, HOMER3, HOOK2, HSPD1, HVCN1, HYAL2, IGF1, IL12RB1, IL4R, IP6K2, ITGA2B, JMJD6, KCNQ1, KCTD10, KDM2B, KHSRP, KIF16B, KIF1B, KIF22, KIF2A, KITLG, LIMA1, LLGL2, LMCD1, LPAR2, LRP5, LRP6, LRP8, LUC7L, M6PR, MAIP1, MAP4, MAPK1, MAPK8IP2, MECOM, MEF2C, MGST1, MNAT1, MRGBP, MRI1, MRPS24, MTA3, MYCBP2, MYLK, MYOG, MYOM1, MYOM2, NAA11, NCK1, NEDD4, NEURL1, NFE2L1, NFKB1, NFYC, NOS1, NR1H3, NR1H4, NRXN3, NSF, NSUN2, NUAK1, OGFOD2, P2RX7, PAFAH1B1, PAPOLA, PARK7, PAX2, PAX6, PCGF6, PFKFB4, PHLPP2, PIK3CB, PLA2G2D, PLCL1, PLEKHB1, PPP2R5D, PRKACA, PRKCZ, PRORP, PROX1, PSEN1, PSMC4, PTBP2, PTGES3, PTGIS, PTK2B, PTPN23, PTPRZ1, RAB10, RAB27B, RABGAP1, RAD51, RANBP9, RB1CC1, RCOR1, RECK, RETSAT, REXO2, RHOA, RIMS1, RNF126, RNF13, RORA, ROS1, RPGRIP1L, RUFY3, SARM1, SCARB1, SCIN, SERPING1, SETD6, SF3B1, SFRP1, SIRT2, SLC11A1, SLC25A13, SLC32A1, SLC4A8, SLC7A6, SLC7A8, SMARCE1, SNAP23, SNAP91, SNRNP40, SNTA1, SPHK2, SPMAP2, SPRTN, SPTBN1, SRF, SS18L2, STAT5A, STRAP, SYT1, TAC1, TCF3, TFPI, TFRC, TGFB1, THOC3, THOC5, TIMM10, TMOD2, TNKS, TNRC6B, TPR, TRIO, TRPA1, TRPC4AP, TUBG2, TUT7, TYMP, USH1C, VAMP3, VPS41, WNT11, XRCC5, XYLT2, ZC3H11A, ZFYVE16, ZNF207, ZW10

Column: NIHMS1554664-supplement-Sup_DataSet_4.xlsx-GO_SCZ_AB-Unnamed_12
Genes (280): AARS1, ACACB, ACTB, ACTL6B, ACTR8, ADA2, ADAMTS2, ADCY2, ADCY3, ADCY7, ADGRA2, ADRA1A, AGO1, AGPS, AHNAK, ALDOA, ANAPC4, ARHGAP44, ARL3, ATP2B4, ATP5MJ, ATP6V0A1, ATP6V0B, ATXN7L3, AVP, B4GALT7, BABAM2, BAG5, BAIAP3, BMAL2, BRD8, CACNA1D, CACNA1S, CACNA2D2, CACNG3, CAD, CDC27, CDC42, CDK2AP1, CDK5, CDK5RAP1, CEACAM5, CETP, CHADL, CNTN1, COG4, COMT, COQ5, CPEB3, CPT1C, CREBBP, CROT, CRTC2, CRY2, CTCF, CTNNA2, CTNS, CUL3, CUL7, CYTH3, DAZAP1, DCAF10, DDX11, DDX20, DHX33, DLST, DLX1, DNAH1, DNAH11, DNAH5, DNAJA1, DNAL4, DNM1, DRD2, DRD4, DTNBP1, DYNC1I2, DYRK4, EDEM2, EIF2AK2, EIF3B, EIF3D, EPN2, ESRP2, EXOSC5, FARP2, FBXW7, FCGR1A, FGF10, FGFR1, FGFR2, FKBP1A, FKBP6, FLT3LG, FMO1, FNIP2, FOXC1, FOXP1, FSCN1, FYN, GLG1, GLYCTK, GNAI3, GOPC, GUCA1A, HEXB, HIC1, HIF1A, HIPK2, HPN, HSPA5, HYAL2, HYDIN, IFNA6, IGSF9B, IL23A, INPP5D, IRF3, ISL1, ITGA3, ITGB5, JAK1, KDELR1, KDM3B, KDM4C, KDM5A, KIF1B, KIF2A, LCP2, LETM2, LGMN, LMO3, LRP2, LRP8, MAP1LC3A, MAPK1, MAPK15, MAPK3, MAPK8IP2, MAPK9, MAPRE3, MBTD1, MED1, MED24, MEF2A, MEF2C, MEGF10, MGAT4A, MKS1, MOXD1, MPO, MRPS34, MSH2, MTHFD2, MVP, MYH9, MYO16, MYOM2, NCAPG, NDUFS7, NEDD4, NEDD4L, NEURL1, NFAT5, NFATC3, NFKB1, NFYC, NGEF, NGF, NISCH, NME5, NR1H3, NRP1, NSF, NT5DC3, OAS3, P2RX5, PAFAH1B1, PALS1, PARN, PASK, PAX6, PDK2, PFKFB2, PGM3, PICALM, PIGB, PIK3C2A, PKP2, PLCL1, PLEKHA1, PLEKHB1, POLA2, PPIH, PPP2R5E, PRKACA, PRKAR2B, PRMT5, PROX1, PRPF3, PSD, PSEN1, PSMA4, PSMC6, PSME4, PTBP1, PTGES3, PTPN6, PTPRC, PTPRF, RAB10, RABGAP1, RALBP1, RAPGEF3, RARB, RARS1, RASGRF1, RBBP5, RBKS, RECQL5, RELA, RFTN1, RFX3, RNASET2, RNF4, RPA1, RPS20, SCN2A, SDCCAG8, SEC22C, SELE, SF3B1, SFRP1, SIRT2, SKIL, SLC12A2, SLC13A1, SLC16A10, SLC32A1, SLC4A7, SLC7A6, SLC7A8, SLC8B1, SMG6, SNAP25, SPAST, SPI1, SREBF1, ST3GAL3, STAG1, STAP1, STMN4, STXBP2, SYNE1, SYNGR1, SYT1, SYT7, TBXAS1, TEAD3, TGFB1, TGFBR2, THOC1, THOC3, TMEM131L, TNFRSF12A, TNNI3, TNRC6B, TP73, TSPO, TTLL6, TUBGCP6, TXK, UBE2K, UNC119, USP13, USP2, VPS35L, YIPF1, YTHDC2, ZC3H7B

Column: NIHMS1554664-supplement-Sup_DataSet_4.xlsx-GO_SCZ_AB-Unnamed_13
Genes (292): AASS, ACAA1, ACER3, ACTB, ACTN4, ADAM15, ADAR, ADCY2, ADCY3, ADCY4, ADD2, AGBL4, AGBL5, AGO1, AGTPBP1, AKR1B1, AMBRA1, ANAPC5, ANAPC7, AP2B1, AP3D1, APH1A, APOBEC1, ARFGEF1, ARSA, ASIC1, ATG5, ATP1A2, ATP6V1H, B4GALT7, BAX, BIN1, CACNG5, CAPG, CAPN1, CD4, CD79B, CDC45, CEACAM1, CHDH, CHGA, CHPF2, CHRNA2, CIZ1, CLCN3, CLU, CNOT1, CNOT2, COPE, COQ10B, CPEB1, CRK, CSK, CTDP1, CTNNA1, CTTNBP2, CX3CL1, CXCL12, CYTH3, DARS2, DCAF8, DCN, DCPS, DEF6, DEPDC1, DHODH, DIS3, DLG1, DLG2, DMAC2L, DNAH1, DNAH11, DNAH5, DNAJA3, DNAJB6, DNAJC2, DNM2, EHD1, EMILIN2, EP300, EPC1, EPS15, ERBB4, ERO1B, EXOC2, F7, FASTKD4, FBXL3, FBXW7, FCGR2B, FGF20, FGFR3, FKBP1A, FLOT2, FLT3LG, FNIP2, FOXC1, FOXP1, FOXP2, FXR1, FYN, FZD3, GALC, GCN1, GLI2, GLRA1, GNB1, GOPC, GOT1, GRIA1, GRM2, GSK3B, GUCA1A, HCK, HCN1, HDAC9, HERC1, HIF1AN, HIPK2, HMGCR, HSPD1, IBTK, IFNA8, IGF2BP2, IK, ING3, INSRR, IP6K2, ITCH, ITGA2B, KCNH2, KCNQ1, KCTD13, KDM2B, KHK, KIF22, KIF2A, KMT2A, LIMA1, LIPC, LRP1, MAP4K3, MAPK1, MAPK8IP2, MAPK9, MARK2, MAVS, MED24, MEF2C, MICALL2, MKS1, MLXIPL, MRE11, MRPS33, MSH2, MYBPC3, MYOM2, NCAN, NCK1, NDUFA13, NDUFS5, NEDD4L, NEFH, NEO1, NFAM1, NFATC1, NFATC3, NHERF2, NISCH, NKX2-2, NRP1, NSF, NT5C1A, NUDCD3, OPN3, OTOF, PAF1, PAFAH1B1, PCDHB4, PDE10A, PDE8A, PHF21A, PHF24, PHLDB1, PHPT1, PIK3C2A, PITX3, PKN2, PLCG1, PLEKHA8, PLTP, POMGNT1, PON1, PPIA, PRMT5, PROX1, PRPF3, PRTFDC1, PSEN1, PSMA4, PSMC4, PTK7, PTPN18, PTPRB, PTPRC, RAB10, RABEP1, RAPGEF4, RBKS, RC3H1, RCAN3, RCOR1, RHOA, RIGI, RNF8, RORA, ROS1, RPS13, RPS6KA4, RWDD1, SALL1, SCFD1, SCN1A, SH3PXD2A, SHB, SHQ1, SIRT2, SLC26A4, SLC38A7, SLC6A4, SLC8A3, SLC9A1, SLC9A3, SMARCA2, SMARCA4, SMC4, SMOX, SMU1, SNPH, SOX8, SPAST, SPEN, SPOCK1, SRF, SSH1, STAT3, STK4, STX1B, SYNE2, TAC1, TALDO1, TBXA2R, TCF3, TENT4A, TFRC, TGFB1, TGFBR2, TGFBR3, THBS1, THRAP3, TIGAR, TLR9, TRAPPC6A, TRIM62, TRIT1, TRPS1, TRPV4, TSHZ3, TUBG1, TYMP, TYW5, UCHL5, UGGT2, UPP2, USP13, USP2, USP28, VCAN, VMP1, XBP1, XRCC3, XRCC6, ZBTB1, ZBTB16, ZBTB32, ZBTB7B, ZC3H11A, ZC3H7B, ZCCHC8, ZFYVE21, ZMPSTE24, ZMYND11

Column: NIHMS1554664-supplement-Sup_DataSet_4.xlsx-GO_SCZ_AB-Unnamed_14
Genes (282): ABCA7, ABHD5, ACADVL, ACHE, ACTB, ACTR3, ADAM10, AGPS, AKAP6, AKR1B1, ALDOA, ALG1, ALKBH1, ANK2, ANP32E, AP1M1, ARL2, ARSA, ASCL1, ASIC2, ASXL2, ATF4, ATP2B4, ATP5MC2, AXIN1, BAG1, BAIAP3, BLVRB, BMPR1B, BRCA1, BRD1, BSN, BYSL, C1GALT1, CAMK1D, CAMK2B, CAPN1, CBL, CC2D2A, CCAR1, CD244, CD36, CD4, CDC42, CDK5R1, CDK5RAP2, CDON, CENPA, CENPF, CHADL, CHRNA4, CLCN3, CLIP1, CLNS1A, CNOT1, CNOT7, COL11A1, COMT, COPZ1, COQ10B, CROT, CTCF, CTNNA1, CUL3, CYTH3, DCST1, DDB2, DHX15, DLG1, DLX5, DNAH1, DNAH5, DNAH6, DNAJA1, DNAJA2, DNAJC2, DNER, DNM2, DOCK8, DYNLL1, EDEM2, EIF2AK4, ELL3, ELOVL5, EP300, EPC2, EPN1, ERC1, ERRFI1, ESRP2, FAIM2, FGF10, FGF8, FGFR1, FHOD3, FKBP1A, FOXN4, FTO, FUT1, FXR1, FYN, GAB2, GATA3, GIPR, GOT2, GPLD1, GSK3A, GSK3B, GSTO2, GUCY2D, HDAC4, HEXB, HOMER3, HOXA9, HSPA5, IL2, INSRR, IPCEF1, ITIH3, KCNN2, KDM4C, KIF3C, KIT, KITLG, LEPR, LRP1, LRP4, MAN2B1, MAP4, MAP4K5, MAPK3, MAPKAPK5, MAPT, MARCHF7, MBD3, MDK, MEF2C, MKKS, MLXIPL, MRPS18A, MTAP, MTMR3, MUL1, MYBPH, MYLIP, MYLK, MYO16, MYOD1, NAF1, NAT10, NCBP2, NCBP3, NLGN1, NME3, NMU, NOS1, NPHP3, NRDE2, NRP1, NRXN3, NSF, NT5C3A, NUCB2, OGDH, OPN3, OPRK1, OPTN, P2RX7, PAFAH1B1, PAPOLG, PARK7, PAX2, PAX6, PBX3, PCDHA6, PDE1A, PER3, PFDN4, PFKM, PHETA2, PICALM, PIK3C2A, PIK3CB, PKD1, PLCL2, PLEK, PPP1R15B, PPP1R1B, PPP1R9B, PPP2R3C, PPP2R5B, PPP3CC, PRDM1, PRKAR1A, PROX1, PSEN1, PSME4, PTBP2, PTCD2, PTGER3, PTPRC, PTPRE, RAB10, RAB21, RAB27A, RABEP1, RABGAP1, RARB, RBX1, RIGI, RIOK2, RNF40, RNF8, RORA, RPEL1, RPL26L1, RTF2, RUFY3, SACK1D, SCIN, SCN5A, SETD1B, SH3PXD2A, SLC12A1, SLC16A10, SLC25A12, SLC25A24, SLC26A3, SLC4A7, SLC4A8, SLC7A5, SLC9A1, SLC9B1, SLK, SLX4, SMARCD1, SMARCD3, SMDT1, SNAP29, SNTA1, SNX1, SOX2, SOX6, SP100, SPAG4, SPAG9, SPAST, SPHK2, SPO11, SREBF1, SRR, STAT5B, STAT6, SUPV3L1, SYT1, TAB1, TAC1, TESPA1, TGFBR3, THOC3, TIA1, TIMP4, TNIP3, TPX2, TRIM37, TRMT9B, TSG101, TSHR, USP28, USP36, VAMP3, VCPKMT, VPS29, VPS33A, VPS41, VRK2, WASL, WNK1, XRN2, YWHAE, ZAP70, ZC3H7A

Column: NIHMS1554664-supplement-Sup_DataSet_4.xlsx-GO_SCZ_AB-Unnamed_15
Genes (283): AARS1, ACACB, ACTB, ADAM22, ADCY3, ADGRB3, AFG3L2, AGO2, AGO3, AIFM2, AKR1B1, ALOX15, ANK1, ANK3, AP3D1, APPBP2, ARAP3, ARHGAP44, ARHGEF2, ARNT, ARSB, ASPM, ATG5, ATP1A2, ATP5MC3, ATP9A, ATXN7L3, AVP, B4GALT1, BCL6, BDNF, BECN1, BTRC, CACNA1A, CACNA1C, CACNA1I, CACNA1S, CAD, CAMK2B, CAPG, CASP8, CATSPER2, CAV2, CBLB, CCDC88A, CCT6B, CD6, CDC7, CDK5, CDKN1B, CEP295NL, CHFR, CHRNA4, CLU, CNGB1, CNOT1, CNTN1, COPA, COPS3, COQ6, CRK, CRY1, CTCF, CTNNA1, CTNNA2, CTSA, CUL4A, CYB561, CYFIP2, DDX20, DLG1, DNAH7, DNAJA3, DNAJC10, DNM3, DRD2, DSTYK, DTNBP1, DYNC1I2, DYNLL1, EAPP, EFNA5, EHD1, ELOVL5, ENG, EP300, EPB41L3, EPHA4, ERBB2, ERO1B, EXOC2, EXOSC8, EYS, FAM13B, FANCI, FBXW11, FDFT1, FGF10, FGF22, FGF8, FGF9, FLT3LG, FOXO3, FSTL3, FUS, FUT2, FUT8, FXR1, GABBR2, GALC, GANAB, GLRA1, GMPR2, GOPC, GRM3, GSK3B, GSTP1, H3C13, HHAT, HIPK2, HKDC1, HSP90AB1, HSPA2, HTR2A, IFNA16, IHH, IL5, INPP5K, ITPR2, KAT5, KCNQ1, KDM2B, KDM3B, KDM4A, KIF16B, KIF3C, KLC3, KLHL24, LCAT, LIMA1, LMAN1, LRP2, LTF, MAN1A1, MAPK3, MAPK9, MAU2, MDK, MECOM, MGAT3, MGAT4A, MMP9, MNAT1, MPC1, MRGBP, MRPS31, MTMR3, MTPN, MTREX, MUSK, MYBPC3, MYO16, NAT10, NBAS, NCAPH, NCK2, NCOA3, NCOR2, NDUFA6, NFYC, NHP2, NME1-NME2, NME4, NPFFR2, NPPB, NR1H4, NRXN1, NT5C, NUP50, OAS3, P2RX3, P2RX6, PACSIN2, PAFAH1B1, PARK7, PBX3, PCDHGA2, PDK2, PEA15, PFN2, PGR, PHF24, PIGU, PITX3, PKD2L2, PLEKHA1, PPARG, PRKCZ, PRKD1, PRODH, PSEN1, PTPRA, PTPRC, QPCTL, RAB27A, RAB7A, RALBP1, RAPGEF2, RARB, RASGRF1, RELA, RFC1, RFFL, RHOA, RIMS1, RNF216, RNF43, ROPN1, RPA1, RUFY3, SDHA, SDS, SETD6, SF3B1, SH2B3, SIRT2, SKIC8, SLC38A1, SLC38A7, SLC4A9, SLC6A4, SLC7A8, SLC9A1, SLC9A3, SLC9B1, SMAD7, SMARCB1, SNW1, SNX1, SPPL2A, SREBF2, SRF, STAB2, STK11, STRA6, SYNE2, TBC1D10A, TBXA2R, TCF7, TEAD3, TENT4B, TGFBR2, THRAP3, TMED2, TNIP3, TPM1, TPR, TRIB2, TRIP4, TRMT61B, TRPS1, TTC21B, TUBG2, TUBGCP4, TYR, UBA6, UGGT2, UNC119, USB1, USH2A, USP13, VTA1, VTI1B, WDR62, WDR82, WNT5A, WNT5B, XBP1, XRCC6, YWHAE, YY1AP1, ZMYND11, ZW10
